Paper: PMC13657304
Gene lists read by software from the paper's tables and supplementary files (Rummagene). Names were converted to human gene symbols, whatever the organism studied; row order is not kept.

Column: pone.0360615.s003.xlsx-S2_Table-Unnamed_1
Genes (756): PLD1, MED13L, CYP51A1, NFYC, PLEKHA5, PLPP1, OXCT1, FIG4, LPCAT2, SPHK1, LIPH, MOGAT1, PITPNM1, ACBD4, HSD17B7, PPP1CB, SLC27A3, CERS5, MIGA1, ELOVL2, SLC25A20, ST3GAL5, HSD17B8, HACD1, MBOAT1, ACOT13, PIK3R5, TNFRSF21, PCYT1A, TRIB3, MTMR10, AGPAT2, GSTM4, NEU1, KPNB1, THEM4, PLA2G4A, PIAS4, CDK8, PRKAG2, SLC27A5, HSD17B1, SPTLC3, PTDSS2, CPNE3, MBTPS1, TXNRD1, PIK3C2G, MTMR3, CPNE7, ALOX15B, SLC22A5, PTEN, B3GNT5, DGAT1, ACAT1, PTGES, MED9, SC5D, FABP12, PLAAT3, CHKB, PLD3, MED14, TIPE3, SREBF1, SELENOI, PEMT, CYP8B1, NFYB, PCYT2, SLCO1B3, ACBD5, SLC51B, ACP6, GLA, OSBPL3, AACS, FHL2, GBA2, ACADM, SLC44A2, GGT1, PIK3CA, CGA, LTC4S, CPT1B, ACSL4, PLAAT5, SUMO2, MED31, FDXR, AHR, HSD11B2, SGMS2, CYP2R1, SGPL1, CBR4, MOGAT3, PIK3C2A, HMGCS1, ACADS, PNPLA2, ALDH3B2, MAPKAPK2, GPAT2, CERS6, ELOVL5, PLA1A, PLAAT1, FADS2, ALOX12, ARSL, PNPLA5, PON3, GDPD1, CYP7B1, APOA5, B4GALT6, OSBPL2, PON2, HEXB, CYP27A1, MED12, CYP4B1, DBI, SEC24B, PIP5K1C, MTMR6, NDUFAB1, ARSD, TNFAIP8, ASAH1, GPD1L, TGS1, CHAT, ACADL, INPP4A, PTGES2, PHOSPHO1, LPIN1, SLC44A3, HACL1, PLA2G2A, PTPN13, VAPB, PCYT1B, SEC24D, PRKAA2, SULT2A1, PPARGC1A, AKR1C1, ACSL6, PMVK, MTM1, CLOCK, PLB1, ACSL1, MECR, MBTPS2, INPP5E, PON1, LCLAT1, INSIG2, CYP1A1, MED10, FADS1, MED19, PLEKHA1, SPTSSA, CSNK2B, PLEKHA4, TM7SF2, AGPAT4, GPX4, CPT2, INPP5F, VAPA, GLB1L3, INPP5K, NCOA3, PITPNB, TPTE2, GM2A, GGT5, MBOAT7, HSD17B2, FDX1, KDSR, AKR1C4, ECI2, ABHD4, PTGR1, AWAT2, ACER3, ACSL3, ABCC3, ALOX5AP, ABCA1, MED24, ACACA, SLC10A2, ABCD1, SYNJ2, ACAA2, MED21, TIAM2, MFSD2B, FASN, CRLS1, CYP2C8, CERS4, SMPD3, SUMF2, NEU4, HADH, SLC27A1, PIP4K2B, AKR1C3, NCOA2, MED6, SEC23A, PRKD2, STARD6, OCRL, PRKD3, ORMDL2, ARV1, PITPNM3, MGLL, BCHE, LPIN2, BDH1, CSNK2A1, HSD17B12, ECI1, SLC44A5, PI4KA, GC, PLA2R1, PNPLA8, SCP2, PCCA, ELOVL6, PGP, PIK3CD, CYB5B, PRKAB2, ETNK2, MED8, PLA2G4D, PLPP2, MTMR4, PLA2G3, PLEKHA8, PRKD1, DHRS7B, AGK, FDPS, RAB5A, CDIPT, LBR, HADHB, SERPINA6, CYP1B1, MMAA, IDI1, HMGCLL1, LPGAT1, AGPAT1, HMGCL, ESRRA, PIK3C3, SP1, CBR1, DEGS2, MED29, PLA2G1B, ARF3, DDHD1, RAB4A, ECHS1, SLC44A4, ALOX15, ACLY, GBA3, PI4KB, FABP9, PIP4P1, CYP39A1, INPP4B, PRKACA, ARF1, ACSL5, AKR1C2, FUT1, INPPL1, CYP24A1, ARSK, PLAAT2, TBXAS1, MED17, ABCB4, PTDSS1, AKR1B1, UGT1A9, ALB, PLD2, ACSF3, PPARG, FABP1, DECR2, STARD4, GPS2, FAR1, STARD5, HSD3B7, TBL1X, SLC44A1, PI4K2B, ACAD10, MOGAT2, CERS2, GK2, MORC2, NEU2, CYP21A2, PSAP, HTD2, MED18, ORMDL1, OSBP, AGMO, PIK3CG, OSBPL9, RUFY1, HMGCS2, NR1D1, GLB1L2, GRHL1, GLB1, HACD4, ACSM6, M6PR, ALOX5, ACOT9, ST6GALNAC5, NUDT7, SLCO1B1, AGPAT5, PLEKHA3, PECR, ELOVL7, SMPD1, ACSM3, SAR1B, ACER1, FDFT1, HACD2, ACACB, PIP5K1B, DDHD2, AKR1D1, CERS3, ACOT12, EHHADH, MED20, SEC24A, PLA2G4F, ABCC1, TAFAZZIN, MTMR14, MFSD2A, LDLRAP1, ALOXE3, OSBPL6, PHYH, NR1H4, MED16, CIDEA, DPEP1, FA2H, HSD17B13, NCOR1, MTMR9, GLIPR1, MED1, PTPMT1, GAL3ST1, PGS1, SIN3B, GLB1L, PTGS1, MCEE, PPP1CC, MID1IP1, AGPAT3, DGAT2, PI4K2A, CHKA, CIDEC, AGPS, CYP27B1, PLA2G4E, PLIN3, SMPD2, NEU3, FAR2, CYP4F8, PLA2G5, ACSS3, CPNE6, LTA4H, LIPE, CDS2, UGCG, LPIN3, PPARGC1B, HSD17B11, PLBD1, MTMR2, PLEKHA2, NPAS2, PIK3R6, FABP2, CPNE1, MED7, ACSBG1, ACOX2, PIP5K1A, CSNK2A2, HMGCR, CYP2C19, HSD11B1, NCOA1, PIK3R1, MMUT, MED15, GK, SEC24C, FITM1, MSMO1, ELOVL1, CYP4A11, B3GALT4, ACER2, ARSH, CERS1, GDPD5, ARNT, SQLE, GK3, CRAT, ABCB11, ALOX12B, B3GALNT1, CYP2C9, SRD5A1, RXRA, PTGDS, PLA2G6, PTGES3, PPT1, BMAL1, OXCT2, CYP2E1, PNPLA7, NSDHL, ALPI, MED4, DPEP2, SMARCD3, ARNT2, ACSF2, CSNK1G2, CD36, FABP3, FAAH, GBA1, MTMR8, CYP1A2, PLA2G12A, MTF1, PIP4K2A, BDH2, PPP1CA, PIK3R4, DECR1, ENPP6, FUT2, PLA2G15, ACOT8, RAB14, BAAT, ACADVL, SMPD4, CH25H, PTGIS, NFYA, RXRB, PIK3R2, MIGA2, PIK3CB, ENPP7, ASAH2, PNPLA6, STS, AMACR, PIKFYVE, GNPAT, FABP6, CEPT1, PRKACB, EBP, OSBPL5, PPARD, CTSA, ACOXL, THRAP3, FDX2, MED28, SPHK2, CCNC, HACD3, ACHE, AWAT1, ELOVL4, CYP4F2, ARSG, SGPP1, SGMS1, SLC10A1, GPAT4, LPCAT1, PLA2G4B, OSBPL7, FABP5, HADHA, SAMD8, GPAT3, MED25, INPP5J, PITPNM2, CPT1A, STARD7, SGPP2, RAN, UGT8, ACSBG2, SPTLC1, TIPE2, PTGS2, PIK3R3, TMEM86B, GGPS1, THRSP, GPAM, PNPLA4, ACOT1, INSIG1, AGT, FABP7, SPNS2, B4GALT5, PLA2G2E, SYNJ1, OSBPL10, ALAS1, CYP19A1, TPTE, ACBD6, ST3GAL2, PRXL2B, CAV1, ACOT4, PEX11A, ACOT2, CERK, SBF2, IDI2, MED26, STARD10, MLYCD, PPARA, ST3GAL3, ARSB, CYP11B2, SRD5A2, MED11, NCOA6, GDPD3, GPD1, PISD, MBOAT2, PLEKHA6, STARD3NL, CDK19, HPGDS, ALDH3A2, PPM1L, PLD4, ACAT2, ORMDL3, OSBPL1A, STARD3, CUBN, CYP4A22, CYP4F22, GALC, LSS, PLA2G2F, SPTSSB, ARSF, SLC27A2, CYP7A1, MED27, TECRL, LGMN, CYP4F11, ARSA, DHCR7, LPCAT3, APOA1, B4GALNT1, MVD, CHPT1, CYP46A1, BMX, PIK3C2B, ETNK1, ME1, EP300, MVK, OLAH, MTMR1, CYP17A1, SREBF2, HEXA, ALDH3B1, SLC51A, ST8SIA5, GPX1, CERT1, DEGS1, CARM1, MED22, ACAA1, PLD6, INPP5D, SRD5A3, STAR, MCAT, SCD5, HPGD, ACOX3, SPTLC2, ANGPTL4, ELOVL3, ARSI, HSD17B4, NR1H2, PPT2, GPD2, CYP2D6, PRKACG, PLIN1, LPCAT4, CYP4F3, ABHD3, PCTP, NR1H3, FAAH2, PLA2G2D, SCAP, PCCB, A4GALT, HDAC3, CHD9, CYP3A4, ACAD11, MED23, ACOT11, CDS1, CYP2U1, ANKRD1, MTMR12, ABHD5, CROT, CYP2J2, SUMF1, ABCG2, ETNPPL, SACM1L, APOA2, CYP11B1, HELZ2, HSD3B1, GPCPD1, LIPI, TSPOAP1, LHB, FABP4, PLAAT4, OSBPL8, EPHX2, SLCO1A2, AKR1B15, RORA, PLPP3, CYP11A1, THEM5, HSD17B3, NUDT19, VDR, ARSJ, RGL1, HAO2, TSPO, PLA2G4C, PLIN2, HSD3B2, FITM2, FAM120B, POMC, NCOR2, PLA2G10, G0S2, SLC25A17, PIP4K2C, MTMR7, SCD, GPX2, TIPE1, MED13, PTGR2, HILPDA, DGAT2L6, DHCR24, ACOT7, SBF1, PNPLA3, LRP2, NRF1, VAC14, ACOX1, UBE2I, TBL1XR1, MED30, PLPP6, TECR, GDE1, HSD17B14, ACBD7, CREBBP, ST6GALNAC6, SIN3A
